Paper: PMC11913727
Source: Rummagene, which extracts columns of genes from supplementary tables. Genes are given as human symbols even where the study used another organism, and not in the table's order.

Column: 41388_2024_3251_MOESM5_ESM.xlsx-Supplementary_Table_3-Supplementary_Tables_for
Genes (9): ENSA, TARS2, BCL2L1, OTUD7B, GAPDH, PIP5K1A, BCL2, MCL1, IGF1R
